Paper: PMC4729948
Gene lists read by software from the paper's tables and supplementary files (Rummagene). Names were converted to human gene symbols, whatever the organism studied; row order is not kept.

Column: fphar-06-00324.nxml--mRNA-risk_group
Caption: Table **3**  miRNA–mRNA pairs predictive of overall survival in AML Patients (data from TCGA)mRNA geneTMEM87AMYBGALNT1MAP4K4PAPOLGHOXA10∗SEL1L3PIM1HOXA9∗HOXB7COL3A1RPL35ALTK∗WDR48GALNT7GZMB
Genes (16): COL3A1 GALNT1 GALNT7 GZMB HOXA10 HOXA9 HOXB7 LTK MAP4K4 MYB PAPOLG PIM1 RPL35A SEL1L3 TMEM87A WDR48
